Gene lists read by software from the paper's tables and supplementary files (Rummagene). Names were converted to human gene symbols, whatever the organism studied; row order is not kept.

Genes (33): ABL1, ASXL1, ASXL2, ATG2B, ATM, B2M, BCL2, BCL6, BCOR, BCORL1, BIRC3, BRAF, BRINP3, BTK, CALR, CARD11, CASP8, CBL, CCND1, CCND2, CCND3, CCR4, CD28, CD58, CD79B, CDC25C, CDKN1B, CDKN2A, CNOT3, CREBBP, CRLF2, CSF3R, ZNF384
Column: 41409_2024_2402_MOESM1_ESM.docx-0-gene

Genes (33): CSNK1A1, CUX1, CXCR4, DDX3X, DDX41, DIS3, DNM2, DNMT3A, DNMT3B, EED, EGR1, ETNK1, ETV6, EZH2, FAT1, FBXW7, FGFR3, FLT3, GATA1, GATA2, GATA3, GNA13, ID3, IDH1, IDH2, IL7R, IRF4, JAK1, JAK2, JAK3, KDM6A, KIT, TENT5C
Column: 41409_2024_2402_MOESM1_ESM.docx-0-gene_1

Genes (34): KLF2, KMT2A, KMT2D, KRAS, MAP2K1, MAPK1, MAX, MED12, MEF2B, MPL, MYC, MYD88, NF1, NOTCH1, NOTCH2, NPM1, NRAS, NT5C2, PAX5, PDGFRB, PIGA, PLCG1, PLCG2, PPM1D, PRDM1, PRKCB, PRPS1, PTEN, PTPN11, RAD21, RBBP6, RELN, RHOA, RPL10
Column: 41409_2024_2402_MOESM1_ESM.docx-0-gene_2

Genes (34): NOTCH3, NOTCH4, NSD2, PRPF3, RUNX1, SETBP1, SETD2, SF1, SF3B1, SH2B3, SMC1A, SMC3, SPEN, SRP72, SRSF2, STAG2, STAT3, STAT5B, SUZ12, TAL1, TCF3, TERT, TET2, TNFAIP3, TNFRSF14, TP53, TPMT, TRAF3, U2AF1, USP7, WT1, XPO1, ZBTB7A, ZRSR2
Column: 41409_2024_2402_MOESM1_ESM.docx-0-gene_3

Genes (15): ATRX, BRAF, CBLC, CEBPA, DDX41, EPHA7, HRAS, ITPKB, KRAS, MYC, NSD2, PAX5, PRDM1, SBDS, SRP72
Column: 41409_2024_2402_MOESM1_ESM.docx-1-ABCB1

Genes (17): B2M, BRCA1, CCND1, CHD8, DIS3, EPOR, GATA1, ID3, JAK1, KRT20, MYD88, PDGFRA, PRF1, SETBP1, SRSF2, TERT, WT1
Column: 41409_2024_2402_MOESM1_ESM.docx-1-ABL1

Genes (17): BCL10, BRCA2, CCND3, CIITA, DKC1, ETV6, GATA2, IDH1, JAK2, LMO2, MYOM2, PDGFRB, PRKDC, SETD2, STAG2, TET2, XPO1
Column: 41409_2024_2402_MOESM1_ESM.docx-1-ANKBD26

Genes (16): BCL2, BRIP1, CD28, CREBBP, DNM2, EZH2, IDH2, JAK3, LYN, NF1, PHF6, PRPF8, SETDB1, STAT3, TNFAIP3, ZAP70
Column: 41409_2024_2402_MOESM1_ESM.docx-1-APC

Genes (16): BCL6, BTG1, CD58, CRLF2, DNMT3A, GNA13, IKZF1, KDM6A, MAP2K1, NOTCH1, PIGA, PTEN, STAT5B, TENT5C, TNFRSF14, ZRSR2
Column: 41409_2024_2402_MOESM1_ESM.docx-1-ARID1A

Genes (16): BCOR, BTK, CD79A, CSF1R, EED, FAS, GNAI2, IKZF2, KIT, MCL1, NOTCH2, PIK3CA, PTPN11, SGK1, STAT6, TP53
Column: 41409_2024_2402_MOESM1_ESM.docx-1-ARID1B

Genes (16): BCORL1, CALR, CD79B, CSF3R, EGFR, FAT1, GNAS, IKZF3, KMT2A, MEF2B, NPM1, PIK3CD, RAD21, SH2B3, SUZ12, TPMT
Column: 41409_2024_2402_MOESM1_ESM.docx-1-ARID2

Genes (14): BIRC3, CARD11, CDKN1A, CTCF, EGLN1, GNB1, IL7R, KMT2B, MFHAS1, NRAS, PIM1, RELN, SYK, TRAF3
Column: 41409_2024_2402_MOESM1_ESM.docx-1-ASXL1

Genes (16): BLM, CBL, CDKN2A, CUX1, ELANE, FBXW7, GSKIP, IRF4, KMT2C, MPL, NT5C2, PLCG2, RHOA, SMC3, TAL1, U2AF1
Column: 41409_2024_2402_MOESM1_ESM.docx-1-ATG2B

Genes (16): BPGM, CBLB, CDKN2B, CXCR4, EP300, FLT3, HAX1, IRF8, KMT2D, MTOR, PALB2, PPM1D, RUNX1, SOCS1, TCF3, VHL
Column: 41409_2024_2402_MOESM1_ESM.docx-1-ATM

Genes (26): ATG2B, BCORL1, BTK, CD58, CHD2, CTCF, DNMT3B, EPHA7, FBXW7, GNA13, HLA-A, IGLL5, JAK2, KMT2D, MCL1, NF1, NT5C2, PIK3CD, PRKCB, RAD21, SBDS, SMARCA4, STAT3, TERT, TRAF3, XPO1
Column: 41409_2024_2402_MOESM1_ESM.docx-2-ABCB1

Genes (25): ATM, BIRC3, CALR, CD79A, CHD8, CUX1, DTX1, EPOR, FGFR3, GNAI2, HLA-C, IKZF1, JAK3, KRAS, MED12, NFE2, P2RY8, PIK3R1, PRKD2, RASA2, SETBP1, STAT5B, TET1, U2AF1, ZAP70
Column: 41409_2024_2402_MOESM1_ESM.docx-2-ABL1

Genes (26): ATRX, BLM, CARD11, CD79B, CIITA, CXCR4, DUSP2, ETNK1, FLT3, GNAS, HLA-DMB, IKZF2, JUNB, KRT20, MEF2B, NFKBIA, PALB2, PIM1, PRKDC, RB1, SETD1B, SMC3, STAT6, TET2, UBE2A, ZBTB7A
Column: 41409_2024_2402_MOESM1_ESM.docx-2-ANKBD26

Genes (24): B2M, BPGM, CBL, CDC25C, CDC50A, CYLD, EBF1, ETV6, GNB1, HNRNPK, IKZF3, KDM6A, LCOR, MFHAS1, NFKBIE, PAX5, PIM2, PRPF8, RBBP6, SETD2, SMO, SUFU, UBR5, ZFP36L1
Column: 41409_2024_2402_MOESM1_ESM.docx-2-APC

Genes (26): BACH2, BRAF, CBLB, CDKN1A, CREBBP, DDX3X, EED, EZH2, FYN, GSKIP, HRAS, IL7R, KIT, LMO2, MPL, NOTCH1, PDGFRA, PLCG1, PRPS1, RELN, SETDB1, SOCS1, SUZ12, TMSB4X, USP7, ZMYM3
Column: 41409_2024_2402_MOESM1_ESM.docx-2-ARID1A

Genes (26): BCL10, BRCA1, CBLC, CDKN1B, CRLF2, DDX41, EGFR, GAB2, H1-2, HUWE1, IRF2BP2, KLF2, LTB, MTOR, NOTCH2, PDGFRB, PLCG2, PSMB5, RHOA, SF1, SP140, SYK, TENT5C, TNFAIP3, VAV1, ZNF292
Column: 41409_2024_2402_MOESM1_ESM.docx-2-ARID1B

Genes (24): BCL2, BRCA2, CCND1, CDKN2A, CSF1R, DIS3, EGLN1, FAS, GATA1, H1-3, HVCN1, IRF4, LYN, MYC, NOTCH3, PDS5B, POT1, PTEN, RPL10, SPEN, TAL1, TNFRSF14, VHL, ZRSR2
Column: 41409_2024_2402_MOESM1_ESM.docx-2-ARID2

Genes (25): BCL6, BRIP1, CCND3, CDKN2B, CSF3R, DKC1, EGR1, FAT1, GATA2, H1-4, ID3, IRF8, KMT2A, MAP2K1, MYCN, NOTCH4, NSD2, PHF6, PPM1D, PTPN1, RRAGC, SGK1, SRP72, TBL1XR1, TOX
Column: 41409_2024_2402_MOESM1_ESM.docx-2-ARID5B

Genes (25): BCL7A, BTG1, CCR4, CDKN2C, CSMD1, DNM2, ELANE, FAT4, GATA3, H1-5, IDH1, ITPKB, KMT2B, MAPK1, MYD88, NPM1, PIGA, PRDM1, PTPN11, RUNX1, SH2B3, SRSF2, TCF3, TP53, WT1
Column: 41409_2024_2402_MOESM1_ESM.docx-2-ASXL1

Genes (22): BCOR, BTG2, CD28, CEBPA, CSNK1A1, DNMT3A, EP300, HAX1, IDH2, JAK1, KMT2C, MAX, MYOM2, NRAS, PIK3CA, PRF1, PTPRD, SAMHD1, SH2D1A, STAG2, TPMT, XBP1
Column: 41409_2024_2402_MOESM1_ESM.docx-2-ASXL2

Paper: PMC11611735
